Paper: PMC7680136
Gene lists read by software from the paper's tables and supplementary files (Rummagene). Names were converted to human gene symbols, whatever the organism studied; row order is not kept.

Column: 41439_2020_127_MOESM10_ESM.xlsx-Sheet1-Unnamed_7
Caption: 15 SNPs that were significant eQTLs in any of these 6 diseases (Supplementary Table **7**)  Supplementary Table 7
Genes (14): PTK2B, IGSF9B, CTSH, SIAH2, TOX3, HLA-DRB1, CD40, ACSM1, IMMP2L, TMTC1, HLA-DQA1, MS4A6A, INPP5D, SORD
